Paper: PMC4015146
Gene lists read by software from the paper's tables and supplementary files (Rummagene). Names were converted to human gene symbols, whatever the organism studied; row order is not kept.

Column: 1471-2105-15-S1-S5.nxml--Unnamed_3
Caption: for gene-disease prioritization of some multifactorial disorders such as Alzheimer Disease, Diabetes Mellitus Type **2**  Ranking positions and assigned scores for top prioritized genes for each case studyGeneSNCAAPOENCSTNABCC8ATMCHEK2
Genes (7): HADH, MSH2, PLN, PSEN1, RB1, TP53, TREM2

Column: 1471-2105-15-S1-S5.nxml--Unnamed_6
Genes (11): CST3, ELAC2, FANCD2, ITM2B, KCNJ11, NEUROD1, P3H1, P3H4, RAD51AP1, RAD54L, TYROBP

Column: 1471-2105-15-S1-S5.nxml--Unnamed_9
Genes (6): ABCC8, APOE, ATM, CHEK2, NCSTN, SNCA
